Paper: PMC4218959
Source: Rummagene, which extracts columns of genes from supplementary tables. Genes are given as human symbols even where the study used another organism, and not in the table's order.

Column: ncomms6307-s12.xlsx-Supp_Data11-Unnamed_8
Caption: Supplementary Data 11All genes under eye size QTL
Genes (1847): A2M AAAS AANAT AARS2 AATF ABCA8 ABCB6 ABCB7 ABCD2 ABHD10 ABHD6 ABI3BP ABLIM1 ACAT1 ACAT2 ACBD3 ACER3 ACKR3 ACOT7 ACOT9 ACOX1 ACP5 ACSF3 ACTG1 ACVR1B ACVR2A ACVRL1 ADA2 ADAM9 ADAMTS18 ADAMTS2 ADAP1 ADCK2 ADCYAP1R1 ADD3 ADGB ADGRF5 ADGRG2 ADGRG7 ADNP ADPGK ADRA1A ADRA2A ADSS2 ADTRP AEBP1 AFF4 AGGF1 AGPAT5 AGRN AGTR2 AGXT2 AHNAK2 AIDA AIFM1 AIFM2 AK4 AKAP14 AKAP7 AKR1A1 AKT3 ALG10 ALG3 ALG6 ALG9 ALKBH4 ALKBH6 ALLC ALMS1 ALOX5 ALPK2 AMBRA1 AMD1 AMER1 AMER2 AMIGO3 AMMECR1 AMOT ANAPC16 ANAPC5 ANGPT2 ANGPTL2 ANGPTL3 ANGPTL7 ANKFY1 ANKH ANKHD1-EIF4EBP3 ANKRD10 ANKRD11 ANKRD2 ANKRD33 ANKRD33B ANKRD46 ANKS1B ANO5 AP1M2 AP2B1 AP3B2 AP4E1 APAF1 APBA2 APOA1 APOBEC2 APOD APOF APOH APOLD1 APOO APOOL APPL2 APRT AQP7 AR ARF3 ARF5 ARFGEF2 ARHGAP18 ARHGAP20 ARHGAP26 ARHGAP35 ARHGAP39 ARHGAP6 ARHGEF10L ARHGEF12 ARHGEF16 ARHGEF19 ARHGEF25 ARHGEF9 ARID4B ARK2C ARL10 ARL6IP5 ARMC1 ARMC2 ARPC5L ARPP19 ARRDC1 ARV1 ARX ASAP1 ASB12 ASB14 ASCC1 ASPHD2 ASXL1 ATF4 ATG4A ATG4C ATL2 ATP10A ATP13A2 ATP1B2 ATP2A3 ATP2B3 ATP5F1C ATP6AP2 ATP6V1A ATP6V1F ATP8A2 ATRX AURKA AURKAIP1 AVPR1A AVPR2 AWAT2 AXIN2 B3GALNT2 B3GNT2 B4GALNT1 B4GALNT3 B4GALT3 BAAT BACH2 BAD BAG4 BAIAP2L2 BBIP1 BBS4 BCKDK BCL2 BCL2L1 BCOR BEST1 BET1L BFAR BFSP1 BGN BHLHA9 BHLHE22 BHLHE23 BICDL2 BLTP3B BMERB1 BMPR1B BNIP3L BOC BPTF BRCC3 BRD10 BRINP3 BROX BRWD3 BSCL2 BTBD9 BTG4 C11orf65 C12orf43 C17orf58 C18orf32 C1GALT1 C1QBP C1QL4 C1QTNF9 C1orf198 C22orf23 C6orf52 C6orf58 C8orf82 C9 C9orf78 CA4 CA6 CA7 CABLES2 CABP1 CACHD1 CACNA1I CACNA2D1 CACNG1 CACNG4 CACNG5 CACUL1 CALR CALU CAMK1D CAMK2N2 CAMKK1 CAMTA1 CAPN11 CAPN2 CAPNS1 CARS2 CASZ1 CAT CAVIN2 CBFA2T3 CBS CBX6 CCAR1 CCBE1 CCDC146 CCDC15 CCDC157 CCDC17 CCDC181 CCDC191 CCDC42 CCDC73 CCDC87 CCDC92 CCKBR CCM2L CCND2 CCNI2 CCNQ CCR6 CD164 CD55 CDC40 CDC42 CDC42EP2 CDC45 CDH12 CDH15 CDH16 CDH18 CDH23 CDH9 CDHR5 CDK19 CDKN1C CDKN2D CDT1 CDV3 CECR2 CELA1 CELF2 CELF6 CELSR1 CENATAC CEP170 CEP20 CEP57L1 CEP83 CEP95 CERK CETN1 CFAP126 CFAP44 CFAP52 CFAP97D1 CFB CHD1L CHIA CHIT1 CHMP1B CHMP4B CHMP4C CHODL CHP1 CHPT1 CHRFAM7A CHRM1 CHRM2 CHRND CHRNE CHST7 CIAO1 CIAO2A CIAO2B CIAPIN1 CIMIP2C CIP2A CIROZ CISD1 CIT CKB CKM CLCN6 CLCNKA CLDN2 CLDN5 CLEC11A CLEC14A CLEC17A CLIP2 CLK4 CLMP CLN6 CLNS1A CLSTN1 CMAS CMC4 CNGA2 CNGA3 CNKSR2 CNNM1 CNOT1 CNOT8 CNPPD1 CNTN1 COA8 COL13A1 COL23A1 COL5A1 COMMD7 COMMD9 COMTD1 COPS5 COPS9 COQ9 COX4I2 COX5B COX6A2 COX7B2 CPA2 CPLX4 CPM CPNE8 CPOX CPXM1 CRACR2B CRADD CRAT CRB2 CREB3 CRH CRHBP CRTAC1 CRYAA CRYAB CRYBB2 CRYGA CRYGB CSMD1 CST4 CSTA CTDSPL CTH CTHRC1 CTNNBIP1 CTNND2 CTSV CTU2 CUEDC1 CUX2 CYB5D2 CYB5R2 CYBC1 CYFIP1 CYGB CYP19A1 CYRIB CYSLTR1 CYSTM1 DACT2 DAP DBN1 DBX1 DCAF10 DCAF12 DCC DCPS DDIT4 DDOST DDR2 DDX17 DEAF1 DENND1A DENND6B DEPDC4 DEPDC7 DERL2 DESI2 DFFA DGKZ DHH DHRS11 DHRS13 DHRS3 DHTKD1 DHX33 DHX37 DHX57 DKK1 DKK3 DLG1 DLG5 DLL3 DMRTB1 DMTN DNAH6 DNAI2 DNAI4 DNAJA2 DNAJB12 DNAJB13 DNAJC11 DNAJC12 DNAJC22 DNAJC24 DNAJC5 DNAJC5B DNAJC6 DNASE1L1 DNMT3B DOC2B DOCK7 DOK2 DPF2 DPM1 DPM2 DPP3 DPP9 DPYSL2 DRC10 DRC2 DRD1 DRD2 DRD3 DRD4 DTNB DTX2 DUSP10 DUSP26 DUSP5 DUSP9 DVL1 DYNC2LI1 DYRK4 DZANK1 EBP ECHDC3 EDA EDA2R EEF1D EEIG1 EFNB1 EGFLAM EGR2 EHMT1 EI24 EIF1AY EIF2AK2 EIF2S2 EIF3L EIF4E1B EIF4EBP3 EIF4G3 EIF5 ELMOD3 EMC1 EMP3 EMX1 EMX2 ENDOV ENO1 EPB41L2 EPGN EPHA2 EPHA6 EPHA7 EPS8L2 EPX ERMP1 ERP27 ERRFI1 ESM1 ESPN ESRRA ESX1 EVPL EXOC3L1 EXOC3L2 EXOC3L4 EXOC8 EXOSC10 EXT1 F11R F2R F2RL1 FADS3 FAM110A FAM114A2 FAM120C FAM131C FAM162B FAM168A FAM204A FAM219A FAM3C FAM89A FAR1 FAR2 FBLN2 FBN1 FBP1 FBXO11 FBXO2 FBXO4 FBXO7 FBXW12 FCGRT FCHSD2 FCSK FDX2 FDXACB1 FEM1B FERRY3 FGD6 FGF1 FGF16 FGF6 FGL2 FHDC1 FHIP2A FHIP2B FIBCD1 FIGNL1 FITM1 FKBP15 FKBP1A FKBP2 FKBP6 FKBPL FLNA FLNB FLOT2 FLRT3 FLT3 FNDC1 FNDC9 FOXD3 FOXN2 FOXO3 FOXR1 FOXRED1 FRMD7 FRMPD3 FRMPD4 FSAF1 FSD1 FSHR FUNDC2 FZD9 GAB3 GABRA3 GABRA5 GABRB3 GABRG3 GABRR3 GADD45G GALM GALNS GALNT8 GALR1 GARNL3 GAS1 GATA3 GATA5 GBF1 GCC1 GCNA GDNF GDPD5 GEMIN5 GEMIN8 GFPT2 GFRA2 GFUS GGA1 GGA3 GGNBP2 GGPS1 GGT5 GGTLC1 GHR GHRHR GID8 GIMAP2 GINM1 GINS1 GJA10 GJB1 GJD2 GLB1L2 GLCE GLO1 GLOD5 GLT1D1 GLTPD2 GNB2 GNG3 GNG4 GNPAT GOLGA1 GOLGA7B GORASP1 GOT1 GP1BB GPBP1L1 GPR119 GPR153 GPR157 GPR174 GPR3 GPR50 GPR84 GPT2 GPX8 GRAMD1B GRAMD1C GRAMD4 GRB2 GRIA1 GRIA3 GRK5 GRK6 GRM1 GRXCR1 GRXCR2 GSAP GSTA3 GTF2H1 GTF2I GTF3A GTPBP2 GUCA1B GUCA2A GUCY2D GUCY2F GUSB HABP2 HAL HAUS7 HCK HCN1 HDAC10 HDAC7 HDIP1 HDX HELLS HEPACAM HERC2 HERC4 HES1 HES2 HES3 HES5 HGD HGF HHATL HHLA2 HIPK3 HLA-DOA HLA-DRB1 HLX HMCN2 HMG20A HMGXB4 HMOX1 HNF1A HNF4G HNRNPAB HNRNPL HOATZ HOOK3 HPCAL1 HPS1 HPS4 HPSE2 HSD17B7 HSF2BP HSF5 HSPA4 HSPB1 HSPB2 HSPB7 HTR1A HTR2C HTR6 HTRA2 HUWE1 IAPP ICMT IDH3G IER5L IFFO2 IFIT5 IFITM5 IFT56 IGSF21 IGSF5 IKBKG IKZF1 IKZF4 IL12RB2 IL13RA2 IL23R IMPDH1 IMPG2 ING1 INS IPMK IPO11 IRF2BP2 IRF5 IRGC IRS2 IRS4 ITFG1 ITGA11 ITGB7 ITIH2 ITIH5 ITLN1 ITM2A JADE3 JAGN1 JAK1 JPT1 KANK3 KANK4 KATNA1 KAZALD1 KCNAB2 KCNC1 KCNIP3 KCNJ1 KCNK4 KCNMA1 KCTD16 KCTD6 KDM2B KDM7A KEAP1 KHDRBS1 KIAA1191 KIAA1328 KIAA1549L KIAA1671 KIAA2013 KIF19 KIF1B KIF21A KIF25 KIF3B KIF4A KIN KIRREL3 KLC1 KLF1 KLF3 KLF4 KLF8 KLHDC8B KLHL17 KLHL24 KLHL34 KLHL40 KLHL9 KMT2D KPNA1 KPNA2 KPTN KRCC1 KSR1 KYAT1 L1CAM L3MBTL1 L3MBTL3 LACTBL1 LAMA2 LAMB1 LAMB2 LAMTOR4 LARP4 LARS1 LAS1L LAYN LDLRAP1 LGALS1 LGALS9C LIG3 LIG4 LIMK1 LIPG LIPH LMAN1 LMO2 LMX1B LNX2 LOXHD1 LOXL3 LOXL4 LPAR4 LRCH2 LRFN4 LRMDA LRP8 LRRC10B LRRC15 LRRC17 LRRC23 LRRC34 LRRC38 LRRC4 LRRC40 LRRC7 LRRC75B LRRC8E LRRFIP2 LRRN4CL LRSAM1 LRWD1 LSM1 LURAP1 LYL1 LYPD6 LYST LYZL4 LZIC LZTS1 MACO1 MACROH2A2 MAD2L1BP MAFA MAGT1 MAK16 MAMDC4 MAP3K12 MAP3K15 MAP3K7 MAP7D2 MAPK9 MARF1 MARK2 MARK4 MARVELD1 MASP2 MAST2 MAT2B MBD5 MBTD1 MBTPS2 MCAM MCEE MCHR1 MCMDC2 MCPH1 MCU MDGA1 MDH1B MDK MDN1 MED23 MED26 MEGF6 MEGF9 MELTF METAP2 METTL18 METTL24 MFN2 MGAT5B MGME1 MIA MIA3 MICAL2 MICALL1 MICOS10 MICU1 MICU2 MID1IP1 MIER1 MIF4GD MINDY4 MINK1 MIS12 MIX23 MKS1 MLANA MLEC MLH1 MLXIPL MMP10 MMP17 MMP3 MMP7 MOCOS MON2 MORN4 MPHOSPH10 MPI MPL MPND MPPED2 MPST MPV17L MPZL2 MRM1 MRPL14 MRPL22 MRPL34 MRPL48 MRPS17 MRPS26 MRPS27 MS4A12 MSH2 MSI1 MSI2 MSL3 MSN MSX2 MTFR1 MTHFD2L MTHFR MTMR3 MTMR4 MTMR6 MTMR8 MTOR MTPN MUC2 MUC5AC MUC5B MXRA8 MYADM MYBL1 MYBPC1 MYC MYH10 MYH11 MYH7B MYL2 MYNN MYO15B MYO18A MYO19 MYO1C MYO5A MYO5C MYOM2 MYORG MYPN MYRF MYT1 MYT1L NAA50 NACA2 NAIF1 NALF1 NAPRT NARF NASP NAV1 NAV2 NAV3 NCAPH2 NCCRP1 NCF1 NCF4 NCOA3 NCOR2 NCS1 NDFIP1 NDOR1 NDRG3 NDUFA7 NDUFA9 NDUFB4 NEDD4L NEFH NEGR1 NEK6 NELL2 NEO1 NETO2 NEUROD4 NEXMIF NEXN NF1 NFASC NFKBIB NHERF1 NHSL1 NIM1K NINL NIPA1 NIPA2 NIPAL4 NIPBL NIT2 NKTR NKX1-2 NKX2-3 NLGN3 NMNAT1 NOC2L NOC4L NOL11 NOL4L NOLC1 NONO NOP16 NOP56 NOVA2 NOX5 NPAS2 NPBWR2 NPFFR2 NPTX1 NR2C1 NR2E1 NR3C1 NR5A1 NRCAM NRGN NRIP1 NRP2 NRXN1 NRXN3 NSD1 NSDHL NSFL1C NTAN1 NTMT1 NTN1 NTSR1 NUAK1 NUCKS1 NUDT16L1 NUDT18 NUFIP2 NUGGC NUP155 NUP210 NUP210L NUP58 NUP88 NUPR2 NXF3 NYAP1 OAF OARD1 OAZ2 OAZ3 OCA2 OCSTAMP ODAD3 OGDH OGG1 OIT3 OLFM1 OLFML1 OLFML2A OMG OPA1 OPHN1 OPRL1 ORAI1 ORAI2 ORC1 ORC4 OSBPL2 OSTM1 OTOF OTOR OTOS OTUD3 OTULIN OVGP1 OXCT1 P2RX1 P2RY10 PABPN1L PAFAH1B2 PAN3 PANX1 PARD3B PARD6B PARP11 PARS2 PARVA PARVB PARVG PAX4 PAX7 PBX3 PC PCBP2 PCDH15 PCMTD2 PCP4 PCSK2 PCYT1B PDCD4 PDE10A PDE4B PDE6D PDE8B PDGFB PDHA2 PDIA6 PDK3 PDLIM5 PDX1 PDZRN4 PEAK1 PEX10 PEX12 PEX14 PEX2 PFDN2 PFKFB3 PFKM PGAM1 PGBD4 PGD PGGHG PGK2 PGM1 PGRMC1 PHB2 PHC2 PHEX PHF12 PHF21A PHF8 PHKB PHLDB2 PHPT1 PHTF2 PIDD1 PIEZO1 PIGN PIGW PIK3CB PIK3CD PIK3R2 PIK3R5 PITPNC1 PITX3 PKN3 PLA2G1B PLA2G6 PLAC8L1 PLAGL2 PLCH2 PLCXD1 PLCXD2 PLCXD3 PLD2 PLEKHB1 PLEKHG2 PLEKHM2 PLEKHN1 PLOD1 PLP1 PLPPR2 PLS3 PLXNB2 PLXNC1 PM20D1 PNLIP PNPLA2 PNPLA8 POF1B POFUT1 POFUT4 POLA1 POLD2 POLE3 POLG2 POLH POLR1D POLR2C POLR2J POLR3F POMGNT1 POMK POP5 POU2F3 POU3F4 POU4F3 POU6F1 POU6F2 PPA1 PPDPF PPFIBP2 PPHLN1 PPIA PPIB PPIH PPIL4 PPM1M PPP1R12C PPP1R14A PPP1R14B PPP1R42 PPP2R1B PPP2R2A PPP6R2 PPTC7 PRAG1 PRC1 PRDM16 PRDX5 PRF1 PRICKLE1 PRIM1 PRKAA1 PRKAG2 PRKAG3 PRKCA PRKCQ PRKG1 PRLR PRMT7 PROSER2 PRPF38A PRPS1 PRPSAP1 PRR18 PRR5 PRR7 PRRG1 PRRG3 PRRT3 PRRT4 PRSS21 PSMA4 PSMB7 PSMD12 PTCHD1 PTDSS2 PTGER1 PTGER3 PTGER4 PTGES PTGR3 PTHLH PTK6 PTN PTPA PTPDC1 PTPN12 PTPRK PUS1 PUS7L PVALB PWP2 PYCR3 PYROXD1 PYROXD2 QTRT2 RAB11FIP2 RAB11FIP5 RAB20 RAB24 RAB32 RAB35 RAB3IL1 RAB9A RAB9B RABEP1 RAD23B RAD50 RAD51D RAD9B RADX RALGPS1 RANBP3L RAP1GAP RASA4 RASAL3 RASSF10 RASSF2 RAVER2 RAX RBBP8NL RBFOX2 RBM14-RBM4 RBM17 RBM20 RBM27 RBM41 RBMX2 RBP7 RBPMS2 RCC1L RERE RETREG2 REV3L REXO2 RGL3 RGS19 RGS4 RGS5 RGS7BP RGS8 RHBDF2 RHBDL3 RHOT1 RHPN1 RIBC1 RIBC2 RIC1 RIMOC1 RIN1 RIPPLY1 RLIM RNASEH1 RNASET2 RND1 RNF10 RNF121 RNF128 RNF14 RNF166 RNF170 RNF180 RNF207 RNF214 RNF223 RNF34 RNF43 RNF6 ROR1 RP2 RPAIN RPH3AL RPL10L RPL12 RPL18A RPL22 RPL36AL RPL7A RPLP0 RPP40 RPS19BP1 RPS25 RPS26 RPS6KA2 RPS6KA3 RPS6KA6 RPS6KC1 RPS7 RPSA RRAD RRAGB RRBP1 RRS1 RSBN1L RSF1 RSPH14 RSRP1 RTCB RTL4 RUNX3 RUVBL2 S100Z S1PR5 SAAL1 SACK1H SAMD11 SAMSN1 SAR1A SART1 SASH1 SAT1 SCAMP2 SCARA5 SCARB2 SCML4 SCN4B SCN5A SCO2 SCYL2 SDCBP2 SDCCAG8 SEC14L1 SEC22C SEC63 SELENOP SEMA4G SEMA6B SEMA7A SENP7 SEPHS2 SERBP1 SERGEF SERPINH1 SESN1 SETD6 SEZ6 SF3A1 SFMBT2 SFRP5 SFSWAP SFT2D1 SFT2D2 SFXN5 SGCD SGIP1 SGK2 SGSH SH2D1A SH2D1B SH3BGR SH3BGRL SH3GL1 SH3GLB2 SH3KBP1 SHANK2 SHISA2 SHISAL1 SHOC2 SHROOM1 SHROOM2 SIAH2 SIK1 SIK2 SIKE1 SIRT1 SLA2 SLBP SLC12A9 SLC17A9 SLC18A1 SLC22A16 SLC22A31 SLC23A2 SLC25A14 SLC25A18 SLC25A22 SLC25A25 SLC25A28 SLC25A31 SLC25A32 SLC25A33 SLC25A38 SLC25A53 SLC26A11 SLC29A2 SLC2A1 SLC2A13 SLC2A5 SLC35D1 SLC37A2 SLC3A2 SLC44A2 SLC45A3 SLC48A1 SLC51A SLC60A1 SLC7A4 SLC8A1 SLC8A2 SLC9A7 SLCO4A1 SLF2 SMARCA1 SMARCA2 SMARCA4 SMC1A SMC1B SMC3 SMOC2 SMURF2 SMYD3 SNAI3 SND1 SNPH SNX1 SNX22 SNX3 SNX5 SOCS2 SORD SORT1 SOWAHA SOWAHC SOX18 SPAG6 SPAST SPATA13 SPEN SPG11 SPG7 SPHK1 SPIB SPIC SPMIP7 SPNS2 SPNS3 SPOCK2 SPON1 SPRTN SPRY3 SPRY4 SPSB1 SPTBN2 SPTBN4 SRM SRMS SRP68 SRR SRRD SRRM3 SRSF6 SRSF7 SSC4D SSR4 ST3GAL4 ST6GAL1 ST8SIA1 STAP2 STAR STARD8 STAT2 STEEP1 STK26 STK35 STOX1 STT3A STX5 STX8 STXBP5 SULF2 SULT1C2 SULT1C3 SULT1C4 SUN2 SUN3 SUPT4H1 SURF1 SURF6 SUZ12 SYF2 SYT12 SYT7 SYT9 SZRD1 TAAR1 TAAR5 TAB2 TAB3 TAF13 TAF1A TAF3 TAF9B TAFA1 TAGAP TAGLN TAGLN2 TARDBP TAS1R1 TAS1R2 TASOR TBC1D22A TBCEL TBX10 TBX2 TBX22 TBXT TCEA2 TCEANC TCF24 TCP11L1 TDRKH TEAD1 TECTA TEFM TENM1 TENM2 TENT5D TET1 TEX2 TFIP11 TFRC THEMIS TIE1 TIMM22 TKTL2 TLCD3A TLCD5 TM9SF4 TMCC3 TMCO4 TMEM107 TMEM108 TMEM125 TMEM127 TMEM132D TMEM132E TMEM138 TMEM14A TMEM150A TMEM164 TMEM185A TMEM200A TMEM201 TMEM230 TMEM233 TMEM240 TMEM244 TMEM248 TMEM258 TMEM38B TMEM45A TMEM47 TMEM50A TMEM60 TMEM69 TMEM82 TMEM94 TMPO TMPRSS13 TMPRSS4 TMPRSS7 TNFAIP2 TNFRSF9 TNK2 TNNC1 TNNC2 TNPO3 TNRC6C TNS2 TOM1 TOMM20L TOMM40L TOPBP1 TP53BP2 TP73 TPCN1 TPD52L2 TPGS2 TPH1 TPPP2 TPRG1L TPRKB TRABD2A TRHDE TRIM54 TRIM55 TRIM67 TRMT61A TRMU TRPC4AP TSC1 TSHR TSHZ1 TSKU TSLIG1 TSPAN1 TSPAN7 TSPOAP1 TSSK6 TTC13 TTC22 TTC31 TTC33 TTC4 TTI2 TTL TTLL10 TUBB4B TUBGCP5 TUBGCP6 TWF1 UAP1 UAP1L1 UBA3 UBAP1L UBAP2 UBASH3B UBE2G2 UBE2O UBE3A UBE4B UBN2 UBR4 UCMA UCP2 UCP3 UFC1 UFD1 UHMK1 UHRF2 UIMC1 ULK1 UNC119B UNC5CL UPF2 UPK3BL1 UPRT UQCC5 URAD USF1 USF3 USP1 USP12 USP19 USP2 USP20 USP25 USP40 USP43 USP44 USP6NL UST UTP6 UTS2R VAMP7 VDAC2 VDR VEZF1 VEZT VIPR1 VKORC1L1 VMA21 VMA22 VPS13D VPS37D VPS41 VSIR VSTM2B VWA1 VWA5A VWA5B2 VWC2 WASF1 WASF3 WDR41 WDR44 WDR70 WNT1 WNT10B WRAP73 WT1 WTAP WWC1 WWC3 XPOT YAE1 YAF2 YBX1 YIPF5 YIPF6 YIPF7 YWHAG ZBTB17 ZBTB18 ZBTB34 ZBTB43 ZBTB47 ZC2HC1A ZC3H12B ZC3H12D ZC3H3 ZC4H2 ZCCHC10 ZCRB1 ZDHHC12 ZDHHC15 ZDHHC16 ZDHHC20 ZDHHC23 ZEB2 ZFAND1 ZFAND3 ZFAND4 ZFHX4 ZFYVE21 ZNF135 ZNF185 ZNF207 ZNF23 ZNF236 ZNF337 ZNF366 ZNF385A ZNF407 ZNF462 ZNF503 ZNF532 ZNF609 ZNF711 ZNF768 ZNF862 ZNF91 ZNHIT1 ZNHIT3 ZRANB2 ZZEF1

Column: ncomms6307-s11.xlsx-Supp_Data10-Supplementary_Data_10_Genes_that_are_implicated_in_congenital_anomaly_of_the_eye_by_Ingenuity_Pathway_Analysis
Caption: Supplementary Data 10Genes that are implicated in congenital anomaly of the eye by Ingenuity Pathway Analysis
Genes (30): AAAS ABCB6 ARHGAP35 ATF4 BCOR CBS CHMP4B CTNNBIP1 DKK1 DNMT3B EPHA2 FBN1 GAS1 GLCE GNPAT HPS1 HPS4 LMX1B LRMDA MAPK9 MSX2 NF1 OCA2 PDGFB PITX3 POMGNT1 POMK RAX RERE SIRT1
